Paper: PMC9271851
Source: Rummagene, which extracts columns of genes from supplementary tables. Genes are given as human symbols even where the study used another organism, and not in the table's order.

Column: Table1.XLSX-ESBL_database-Gene_Symbol
Caption: Click here for additional data file
Genes (371): UBE4B, TRIML1, NEDD4L, RNF185, RNF19B, MARCHF6, TRIM38, MAEA, TRIM58, RNF20, RNF152, E4F1, RBBP6, RNF183, NFX1, HECW1, RNF166, RNF223, SH3RF2, TRIM39, UBR3, RBX1, RNF113B, RNFT2, PCGF3, RNF144B, TRIM64, TRIM59, UBE3D, TRIM77, NFXL1, TRIM49C, ZNRF3, RMND5A, TRIM45, TRIM31, VPS8, SYVN1, RNF121, TRIM3, RNF175, ZNF511, WWP2, TRIM64C, UBR5, MKRN1, RNF146, PLAGL1, RNF114, RNF133, TRAF3, PRPF19, AFF4, TTC3, TRIP12, RNF112, SMURF2, STUB1, RNF168, MARCHF10, RNF182, NHLRC1, RNFT1, BRAP, TRIM32, UBE3B, PCGF6, PCGF5, HECTD2, TRIM74, TRIM75, RNF8, LNX1, RNF128, RNF213, RNF214, UBR2, HECTD4, RAG1, HECTD3, UHRF2, PEX12, RNF157, LONRF2, RFWD3, PDZRN4, PHF7, RNF126, RMND5B, RFFL, TRIM4, RNF212B, NEDD4, WWP1, RNF169, TRIM72, TRIM48, ZBTB12, KMT2C, RNF130, RNF145, HLTF, TRIM25, UBE4A, LNX2, MARCHF1, VPS18, KMT2D, MEX3D, RNF125, COP1, SIAH2, VPS11, RNF123, MEX3B, TRIM27, RNF187, RNF2, FANCL, BFAR, ZNRF4, SIAH3, RNF207, BIRC2, PELI3, ZNF341, ZNRF2, NOSIP, MID2, ARIH2, TRIM43, TRIM28, TRIM49B, RC3H2, TRIM11, PHRF1, RNF6, RNF115, RNF180, CNOT4, TRIM34, MARCHF4, RNF222, NSMCE1, SH3RF1, RNF38, TRIM46, TRIM47, TRIM2, RNF167, XIAP, PCGF2, RNF186, TRIM49, TRIM36, RNF41, TRIM56, ZFPL1, TRIM65, LONRF3, HERC1, HERC4, RNF139, RNF216, TRIM15, TRIM21, TRIM23, CCNB1IP1, TRIM33, LONRF1, ZNF598, RNF10, RCHY1, ANAPC11, MNAT1, HERC6, PML, RNF212, TRIM41, ARIH1, RING1, UBR7, LTN1, MARCHF11, MYLIP, UBE3A, MEX3C, BIRC3, RNF34, HECW2, CBLC, CBLL2, RFPL4AL1, RNF122, TRIM17, CBL, CBLL1, TRIM7, MARCHF3, TRIM37, AREL1, MARCHF9, CUL9, TRIM67, DTX3L, TRAF5, MKRN3, RBCK1, TRIM22, RNF40, HERC5, PLAG1, WDSUB1, PCGF1, PPIL2, SH3RF3, ZNF280A, PJA2, SHPRH, TRIM52, RNF225, RNF44, NEURL1, BRCA1, IRF2BPL, UNK, RNF135, RNF13, MGRN1, RNF7, RNF138, TRAF4, RFPL3, RSPRY1, RNF170, PJA1, TRAIP, TRIM13, TRAF7, ANKIB1, BMI1, ZNRF1, DCST1, RNF149, TRIM5, RNF31, PEX10, RNF25, RNF26, RNF220, ZFP91, TRIM61, TRIM60, ARK2C, TRAF2, MKRN2, DTX2, MARCHF8, RNF113A, RNF17, MEX3A, RNF11, MARCHF2, RNF217, RNF224, TRIM8, WDR59, RNF5, LRSAM1, TRIM55, UBR4, TRIM40, PDZRN3, RFPL2, IRF2BP1, DTX3, MIB2, TRIM51, MYCBP2, UBE3C, TRIM35, TRIM68, RNF144A, MDM4, RFPL1, PELI1, PELI2, TRIM42, MAP3K1, RLF, TRIM71, TRIM64B, RNF43, CHFR, BIRC7, MSL2, SMURF1, OBI1, DZIP3, TRIM50, HECTD1, HACE1, HERC3, TRIM69, CBLB, HUWE1, RAD18, DTX4, PEX2, TRIM62, MARCHF7, TRIML2, RC3H1, RNF141, UHRF1, TRIM63, RNF151, TMEM129, UBOX5, RNF19A, MECOM, MIB1, IRF2BP2, MID1, RNF32, RNF215, TRIM6, CGRRF1, SIAH1, UBR1, TRIM10, TRIM43B, RAPSN, RNF103, PRKN, KCMF1, ZNF521, RNF24, RNF111, RLIM, BARD1, G2E3, HERC2, TRIM24, RFPL4A, RNF14, RNF181, TRIM26, TRIM49D1, DTX1, NEURL1B, RNF148, UNKL, RNF208, TRIM9, MARCHF5, IHO1, ZXDC, RNF150, ZFTRAF1, TRAF6, RNF39, TRIM54, MUL1, VPS41, TRIM73, RFPL4B, SCAF11, AMFR, RNF4, NEURL3

Column: Table1.XLSX-iUUCD2_0_database-Gene_name
Caption: Click here for additional data file
Genes (499): SPOP, RNF141, ERCC8, PDZRN3, TRIM40, RNF10, RNF216, FBXL17, IRF2BP1, G2E3, CUL2, DDB2, CUL9, TLE3, KLHL12, DZIP3, CUL7, MUL1, FBXO44, RNF2, RNF113B, TRIM71, TRIM37, ZMIZ2, TRIM13, TRIM15, VPS41, ARIH2, RNF128, FBXW5, RNF111, RNF187, FBXW8, HUWE1, RNF144B, LRRC41, PHIP, FBXW7, TRIM51, KLHL42, MYLIP, ATG16L1, KLHL3, HDAC4, TRIM50, RING1, ZNRF2, FBXO40, MDM4, RFPL4A, NEDD4L, SMURF1, CDC23, SOCS5, TRIM23, TRIM5, RNF34, FANCL, HERC6, COP1, KMT2A, RNF8, SH3RF1, TBL1X, ZC3HC1, WDR5B, WWP2, TRIM59, CBLL1, FBXO28, UBE3D, CUL3, ANAPC13, UBR2, CUL1, WDR82, DCAF6, KCTD6, CRBN, WDR59, TRIM8, HECTD3, NUP43, ASB4, FBXO10, SOCS1, MARCHF5, RBBP4, RNF13, TOPORS, TRIM6-TRIM34, UBR5, HERC5, WDR53, TRIM27, KLHL9, SOCS7, TTC3, WSB2, DTX4, CBL, TRIM26, TRIM25, FBXO3, TLE1, RNF25, RNF133, FBXO30, TRAF3IP2, ELOB, RAG1, PAFAH1B1, DCAF7, PIAS3, TRIM74, FBXO33, RNF11, ING4, UBR4, SH3RF3, RBBP6, PELI1, RHOBTB1, MARCHF8, SPSB2, FBXL4, BIRC7, DCAF4, ANAPC11, TRIM24, FBXO22, ANAPC4, WDR26, TRIM54, GPR75-ASB3, MARCHF4, FEM1B, ASB9, RAB40C, FBXO45, SPSB4, CBLB, BRCA1, FBXL15, VHL, PIAS1, KCMF1, UFL1, FBXL14, FBXO9, CCNB1IP1, FBXO15, UBE4A, HERC4, TRPC4AP, TMF1, CDC20, BRWD1, MIB2, ITCH, TRAF5, WDR76, PIAS2, RCBTB1, RNF182, CDCA3, FBXL6, TRAIP, MALT1, SKIC8, FBXO4, LTN1, DCAF10, CUL4A, KLHL7, RNF213, TRIM32, FBXL2, RNF138, UCHL1, KATNB1, FBXO17, RNF4, TRIM56, RC3H1, NOSIP, RNF43, SMU1, CORO7, TRAF6, RBBP5, AMBRA1, TRAF3, RHOBTB2, ASB8, RNF38, TRIM43, PRPF19, ASB11, DTX1, PCGF2, RANBP2, CDC26, RLIM, MNAT1, ASB6, TRIM35, COMMD3-BMI1, CHFR, CBLL2, TRIM46, EED, TRIM9, FBXO6, AHR, RWDD3, DCAF17, HECTD4, ANAPC5, NEDD4, PHRF1, NEURL1B, PEX2, RNF20, RNF113A, POC1B, KCTD7, TRIM3, UBR1, MGRN1, TMEM129, CUL4B, NACC1, RNF152, BTBD9, FBXW10, CUL5, RNF24, RNF7, WDR12, MARCHF1, DCAF11, PPARG, WSB1, MSL2, KAT2B, KLHL40, PWP1, RNF40, RNF144A, PPARA, PJA1, RNF5, MARCHF10, WWP1, EP300, RBCK1, RNF208, KBTBD13, KDM2B, UBE3B, RBBP7, ASB12, BTRC, DTX3L, MARCHF11, TRIM65, ZMIZ1, MARCHF3, KMT2B, DCAF12, PEX10, PIAS4, ABTB1, HECTD1, BCL6B, NSMCE1, CREBBP, TRAF7, RAD18, CADPS2, MDM2, STC1, RNF170, KLHL8, PRKN, TRIM33, RNF6, SMURF2, PJA2, FBXO8, TRIM68, BFAR, ZFP91, RNF217, HOXB4, TRAF2, RNF41, IRF2BPL, MYCBP2, FBXO32, HACE1, ASB15, PDLIM2, HECW1, ASB7, DTX3, FBXL19, DCAF1, RNF181, TRIM6, DCAF16, OSTM1, DTX2, RACK1, TRIM62, KCTD21, KCTD5, FBXO27, RNF186, MARCHF9, TRIM38, SART1, SOCS3, RNF19B, HECW2, CCNF, LNX1, RNF31, CISH, HERC3, FBXL20, SOCS2, MKRN1, RASD2, DCUN1D5, RFWD3, BRAP, NEURL2, NLE1, RNF146, UHRF2, KLHL21, RC3H2, LRR1, ASB1, TRIM36, TRIM45, UBE4B, CDC27, RFFL, FUS, E4F1, BARD1, CNOT4, DCUN1D1, KBTBD7, SPSB1, MID2, MAP3K1, RNF122, PML, DDB1, VPS18, FBXW11, DCAF5, ZBTB18, UBE3A, STUB1, TBL1XR1, BIRC2, MARCHF6, ANAPC2, HLTF, RNF103, ANAPC7, FBXW2, TNFAIP1, HECTD2, KLHL17, CBLC, RCHY1, PELI3, PCGF1, FBXO42, RNF121, TRIM39, SYVN1, KLHL11, RNF123, WDR5, DCUN1D3, LRSAM1, ARNT, RNF139, RNFT1, TRIM4, NSMCE2, KLHL20, FBXL7, TRIM21, HERC2, TRIM17, MID1, TRIM73, PEX12, XIAP, RNF167, ELOC, RNF126, HERC1, DCAF13, AIRE, TRIM41, RNF130, MED8, MARCHF2, UHRF1, KLHL2, FBXW4, SHPRH, SIAH2, RNF114, KLHL13, TRIM47, CDC16, FBXL3, ZSWIM2, TRIM28, ANAPC10, RBX1, PELI2, GRWD1, UBOX5, SOCS4, DCUN1D2, TRIM22, RNF14, RNF220, RNF180, FZR1, FBXL12, TRIM72, KCTD13, FBH1, TRIM11, FBXL5, RNF115, RHOBTB3, ZNRF1, GNB2, AREL1, TRIM31, NHLRC1, KLHL22, FBXO2, ZNRF3, UBE3C, CIAO1, ARIH1, MARCHF7, AURKA, RICTOR, RNF150, RNF19A, KLHL10, ZNRF4, GAN, PPIL2, NFX1, RNF185, FBXO7, AMFR, TNFAIP3, RNF125, DCAF15, RNF135, SIAH1, DTL, TRIM2, KEAP1, SKP2, ASB2, KCTD11, FBXO25, WDTC1, SOCS6, TRIP12, SNRNP40, KLHL41, BIRC3, ANAPC1, TLE2, FBXO31, RNF26, TRIM63, CBX4, FBXO11, MIB1
